Paper: PMC9290307
Source: Rummagene, which extracts columns of genes from supplementary tables. Genes are given as human symbols even where the study used another organism, and not in the table's order.

Column: 12964_2022_916_MOESM3_ESM.docx-0-Gene
Caption: RT-qPCR was performed as previously described [**2**]  Additional file 2. Supplemental Table
Genes (31): ACADM, ACOX1, ACTN2, ATP2A2, CACNA1C, CCL2, CD163, CD40, CD68, CLEC10A, CPT1A, CPT1B, GAPDH, GJA1, HK1, IL1B, KCNH2, KCNJ11, MRC1, MYH6, MYH7, MYL2, MYL3, MYL4, MYL7, PDP1, RYR2, SCN5A, SLC2A1, TNNC1, YWHAZ
